Source: Rummagene, which extracts columns of genes from supplementary tables. Genes are given as human symbols even where the study used another organism, and not in the table's order.

Genes (18): MMP2, MMP1, RB1, FGF1, BFAR, CXCR4, ST6GAL1, HDAC5, PGK1, CDKN1B, CCR5, TLR4, IL15RA, AXL, CAV1, PTGS1, LGALS7, MMP13
Column: v1.xml-Table_1-Unnamed_1

Paper: PMC3237387
